Paper: PMC11245012
Source: Rummagene, which extracts columns of genes from supplementary tables. Genes are given as human symbols even where the study used another organism, and not in the table's order.

Column: nihpp-2024.07.02.601528v1.nxml-Table_3-Characterizing_Hub_Genes_via_ePheWAS_and_GWAS
Genes (18): HPCAL1 DGKH ITGAM SYK LDLR ARPP21 ERBB3 ENPP2 NIPAL4 GNAL NPC1 GABRA4 CAMK4 SYNJ2 TSPAN33 ADCY8 DACH1 RYR2
